Paper: PMC3378547
Gene lists read by software from the paper's tables and supplementary files (Rummagene). Names were converted to human gene symbols, whatever the organism studied; row order is not kept.

Column: pone.0039359.pdf-0-Gene_name
Genes (12): MT-ATP6, MT-CO1, MT-CO2, MT-CO3, MT-CYB, MT-ND1, MT-ND2, MT-ND3, MT-ND4, MT-ND4L, MT-ND5, MT-ND6

Column: pone.0039359.pdf-1-Gene_name; pone.0039359.pdf-1-Ensembl_number
Genes (18): CCN1, CCN2, COL12A1, COL5A2, CRELD1, ICAM1, ITGA4, ITGA5, ITGB1, ITGB8, ITGBL1, LAMA3, LAMA4, LAMB1, SLC3A2, SPARC, SVEP1, THBS1
